Source: Rummagene, which extracts columns of genes from supplementary tables. Genes are given as human symbols even where the study used another organism, and not in the table's order.

Genes (8): CETP, HMGCR, LPL, NPC1L1, PCSK9, PPARA, PPARG, SCARB1
Column: JL2024-5324127.nxml-Table_1-Exposure; JL2024-5324127.nxml-Table_2-Exposure

Paper: PMC11098603
